Gene lists read by software from the paper's tables and supplementary files (Rummagene). Names were converted to human gene symbols, whatever the organism studied; row order is not kept.

Genes (293): ABCA12, ABCA7, ABHD18, ADM, ADRB2, AFG2B, AHR, AIRE, ANKLE1, ANKRD44, APOBEC3A, ARF4, ARSG, ARSK, ATG10, ATP1B1, BCL2A1, BID, BIK, BIRC3, BLZF1, C2orf15, C3, C5orf24, C9orf85, CAAP1, CABLES1, CASP10, CASP6, CATSPER2, CCDC30, CCL2, CCL20, CCL5, CCNE2, CD40, CDC14B, CDC25B, CDV3, CEP135, CEP19, CHRNA5, CLDN12, CMKLR2, CNIH1, CREB1, CRYZ, CSAD, CSF2, CTDSPL, CXCL2, CXCL3, CXCL8, CXXC5, DBF4, DDR1, DENND2B, DHRS3, DHX15, DIP2B, DLC1, DMC1, DNAJB6, DSE, DUSP1, DUSP19, DUSP5, EBI3, EHD1, EIF4B, ELF3, ERAP2, EXOSC2, FAM107B, FAM217B, FBXL22, FNDC3B, FOSL2, FOXL2, FUT6, FXYD2, GABPB2, GBP3, GGCT, GNL3L, GNPNAT1, GOLGA2, GPR155, GPRC5C, GTF3C6, HAS3, HAUS2, HBEGF, HEATR5A, HIPK2, HSD17B7, HSP90AA1, ICAM1, ID1, ID2, IER5L, IFNGR1, IFT88, IL4I1, IL6, INIP, INTS3, IRAK3, ITCH, ITGB3, JAK1, KANK2, KBTBD6, KCNH6, KIF2A, KLHL28, LAMB3, LAMC2, LCN2, LGR4, LOX, LRRC2, LRRFIP1, LYN, MACF1, MAP3K9, MAPK6, MCM8, METTL21A, MICAL3, MIER1, MIGA1, MITF, MMP1, MMP7, MRPL57, MRTO4, MSH3, MSRB3, MT-ATP6, MT-CO2, MT-ND1, MT-ND2, MYO1B, N4BP2, NAB1, NAMPT, NAP1L1, NARF, NAT14, NBN, NCOA7, NDUFAF7, NDUFC2, NEDD4, NFAT5, NFATC3, NFKB1, NFKBIA, NMNAT1, NPIPB3, NPR1, NT5C2, NUBPL, NWD1, NXPE2, OLAH, OVOL2, PALM2AKAP2, PBOV1, PCSK9, PDLIM5, PIM2, PIP4K2B, PLAT, PNPLA8, PPME1, PRRG1, PRSS23, PTX3, PXN, RAC2, RAD51B, RCAN1, RGPD4, RNF144B, RNF24, RPL21, RPSA, RSU1, S100A4, SAA1, SAA2, SAA4, SAT1, SCIN, SCN11A, SDC4, SERPINB8, SERPINE1, SGPP2, SH3BP1, SHCBP1, SINHCAF, SLC11A2, SLC26A4, SLC2A3, SLC2A6, SLC39A11, SLC43A3, SLC44A4, SLC48A1, SLC7A11, SLFN13, SLPI, SMAP1, SMG1, SMIM14, SMN1, SNX10, SOD2, SRPK1, SRRM2, STAT1, STAT5A, STOML1, STRA6, STXBP4, SUV39H2, SWSAP1, SYAP1, SYDE2, TADA3, TDRD7, TEP1, TFRC, TJP2, TMBIM4, TMEM132A, TMEM17, TMEM267, TMSB4X, TNFAIP2, TNFAIP3, TNFRSF12A, TNFRSF1B, TNFRSF6B, TNFRSF9, TNFSF10, TNIP1, TRAF1, TRAM1, TRIM16, TRIM58, TRIM74, TSLIG3B, TTF2, TTLL12, TUBA3C, TUBGCP4, UBTD2, UGT2B7, UQCRH, USP14, UTP25, VASN, VSIG1, WDR82, WFDC2, XIAP, XPNPEP3, YIPF2, ZBED8L, ZC3H12A, ZMAT3, ZNF14, ZNF319, ZNF33A, ZNF417, ZNF430, ZNF454, ZNF549, ZNF608, ZNF620, ZNF623, ZNF652, ZNF665, ZNF667, ZNF786, ZNF791, ZNF91, ZNF98, ZNHIT6
Column: pone.0057751.s001.doc-0-ADAMTS9
Caption: and 12 genes were down-regulated after a delay. All 314 are listed alphabetically in **Table S1**  List of up-regulated and down regulated genes in HK-2 cells exposed to urines from Decliners and gene differentially expressed in tubular and interstitial compartment of kidney biopsies obtained from patients with advanced diabetic nephropathy and reported recently (11,12).(DOC)  Click here for additional data file

Paper: PMC3591403
